Paper: PMC8614681
Gene lists read by software from the paper's tables and supplementary files (Rummagene). Names were converted to human gene symbols, whatever the organism studied; row order is not kept.

Column: biology-10-01088.nxml--Gene_Name
Genes (7): TKT, G6PD, XBP1, ATF3, HPGD, TALDO1, DDIT3
